Paper: PMC7878792
Source: Rummagene, which extracts columns of genes from supplementary tables. Genes are given as human symbols even where the study used another organism, and not in the table's order.

Column: 41598_2021_83300_MOESM1_ESM.docx-1-Supplemental_Table_2_List_of_inflammatory_markers_included_in_the_sufficient_dimension_reduction_analysis
Caption: Serum samples (**1**)  Supplementary Information
Genes (15): ADA, AXIN1, CASP8, CCL11, CCL19, CCL23, CCL25, CCL28, CCL3, CCL4, CD244, CD40, CD5, CD6, CD8A

Column: 41598_2021_83300_MOESM1_ESM.docx-1-Supplemental_Table_2_List_of_inflammatory_markers_included_in_the_sufficient_dimension_reduction_analysis_1
Caption: Serum samples (**1**)  Supplementary Information
Genes (16): CDCP1, CSF1, CST5, CX3CL1, CXCL1, CXCL11, CXCL5, CXCL6, CXCL9, DNER, FGF19, FGF21, FLT3LG, GDNF, HGF, S100A12

Column: 41598_2021_83300_MOESM1_ESM.docx-1-Supplemental_Table_2_List_of_inflammatory_markers_included_in_the_sufficient_dimension_reduction_analysis_2
Caption: Serum samples (**1**)  Supplementary Information
Genes (15): CCL13, CCL2, CCL7, CCL8, CD274, IL10, IL12B, IL15RA, IL18, IL18R1, IL7, LIFR, MMP10, OSM, TNFRSF11B

Column: 41598_2021_83300_MOESM1_ESM.docx-1-Supplemental_Table_2_List_of_inflammatory_markers_included_in_the_sufficient_dimension_reduction_analysis_3
Caption: Serum samples (**1**)  Supplementary Information
Genes (12): KITLG, LTA, SIRT2, SLAMF1, STAMBP, SULT1A1, TNFRSF9, TNFSF10, TNFSF11, TNFSF12, TNFSF14, VEGFA

Column: 41598_2021_83300_MOESM1_ESM.docx-2-Supplemental_Table_3_Scoring_coefficients_for_78_inflammation_markers_in_the_exploratory_factor_analysis
Caption: Serum samples (**1**)  Supplementary Information
Genes (63): ADA, ARTN, AXIN1, CCL11, CCL13, CCL19, CCL2, CCL25, CCL28, CCL3, CCL4, CCL7, CCL8, CD244, CD274, CD40, CD5, CD6, CD8A, CDCP1, CSF1, CST5, CX3CL1, CXCL1, CXCL11, CXCL5, CXCL6, CXCL9, DNER, FGF19, FLT3LG, GDNF, HGF, IL10, IL10RA, IL10RB, IL12B, IL17A, IL17C, IL18, IL20RA, IL22RA1, IL2RB, IL4, IL5, IL7, KITLG, LIFR, LTA, MMP10, NRTN, NTF3, OSM, S100A12, SLAMF1, STAMBP, SULT1A1, TNFRSF11B, TNFRSF9, TNFSF10, TNFSF11, TNFSF12, VEGFA
